Gene lists read by software from the paper's tables and supplementary files (Rummagene). Names were converted to human gene symbols, whatever the organism studied; row order is not kept.

Genes (25): LSM6 MSH6 PCNA EXOSC4 MRPL12 DCK POLE2 MELK CHEK2 CCNF HDAC2 SLC37A4 MCM3 CDK1 TSEN2 TOP2A BRCA1 CCNA2 HMGA2 CDCA4 MAT2A TMEM109 RUVBL1 PIP4K2B UBE2C
Column: supplemental_information_bbac490.docx-3-Gene
Caption: adjacent normal samples to run a differential expression analysis contrasting the two tissue types (**Supplementary Table S1**)  Click here for additional data file

Paper: PMC9851289
